Paper: PMC4317686
Gene lists read by software from the paper's tables and supplementary files (Rummagene). Names were converted to human gene symbols, whatever the organism studied; row order is not kept.

Column: srep08278.nxml--Gene_Symbol
Caption: for the affected individuals (Fig. 2A). All of the variants in our final list (**Table 2**)  List of 21 very rare or novel missense variants within the linkage locus that segregate among all affected members of individual families. Listed in order of the Combined Annotation-Dependent Depletion scaled C-scores22, each variant is private to one family. Families not listed had no variants that survived filtration. The affected (or unaffected) ratio denotes the number of sequenced affected (or unaffected) individuals carrying the variant over total number of sequenced affected (or unaffected) individuals within the familySPAG9RUNDC1TTC25MYO19KRT33AKIF18BGHDCC17orf104G6PCPPP1R1BKRT27MRPL10RSAD1NBR1ITGA3KRT20KRT32AKAP1EFCAB13
Genes (19): AKAP1 EFCAB13 G6PC1 GHDC ITGA3 KIF18B KRT20 KRT27 KRT32 KRT33A MEIOC MRPL10 MYO19 NBR1 ODAD4 PPP1R1B RSAD1 RUNDC1 SPAG9
